Paper: PMC9109364 (part 5 of 6)
Gene lists read by software from the paper's tables and supplementary files (Rummagene). Names were converted to human gene symbols, whatever the organism studied; row order is not kept.

Column: 12931_2022_2046_MOESM1_ESM.xlsx-TNFwIFNvsIFN-Unnamed_0
Genes (1882): FLRT3, LAMA3, VIT, MYB, KHDRBS3, DBP, SUGCT, ASTN1, SNAP25, EBI3, MAP3K15, TMEM35A, IFIT3, MCOLN2, GNG7, TMSB15B, ACCS, ARTN, RHEBL1, SLC7A1, DES, GSTA4, INSIG2, GRINA, ENDOD1, NEXN, POGLUT1, MYH11, SYT2, PKD1L2, FAM131C, TRAM1L1, PDGFRL, C3orf38, OMD, PRSS3, BDKRB1, ARAP2, TRIM25, TNFRSF4, ESM1, LAG3, MALL, LCP2, ZNF711, BATF, COLEC12, HSD17B13, FAM227A, CD40, GARNL3, HLA-F, STK32A, SPIN3, SRFBP1, MPEG1, PFKP, NXNL2, TBX21, PRPF3, LTB4R2, HLA-DMB, FAM171B, FICD, HIBADH, CAPS2, PROM2, LYL1, MVD, PICALM, KLHL3, KLRD1, SDC3, CMBL, IL31RA, GYS1, GRAMD1A, TNFRSF9, TEK, PDLIM2, PLPPR4, TMEM38A, OR2I1, ACOX2, ITGAL, PDPN, ARHGAP26, LRRK2, GDPD1, RGN, ARHGAP31, BTC, C21orf91, CLDN11, PLCB1, MYC, MSC, MAPK11, FBLIM1, MYL3, TET1, MT1G, RND1, TRPC4, BDH2, PHYHD1, TEC, NAGA, CYLD, UBE2T, PPP1R15A, DRAM1, HM13, FSTL3, WIPF3, H2AC25, ANO4, EID3, HLA-DMA, MT1M, SLC2A1, CCDC69, KIF20B, PPL, FAXDC2, DIAPH3, ADAMTSL1, COL27A1, ACAT2, ANGPTL2, ZFP36, LRP4, PLEKHN1, GSTM5, TMEM91, PLCD3, CHSY3, ENPP5, P2RX6, CSF1, NBN, CR1L, FMO2, RCSD1, CCL19, DUSP8, SLA, TCF19, TLR2, TFAP2E, CLIC3, TRAIP, SCARA5, ATP10A, LRCH2, MIPEP, ADAMTS4, EVA1C, B4GALT4, SMCO2, RNF2, RIPK2, KIRREL1, THRB, ADH1C, LGALS9, PIK3AP1, TSPAN2, HSD17B11, PIEZO1, ICOSLG, PDE1C, RBBP9, C1QTNF1, CD274, NIM1K, CCL11, SLC25A23, TDRD7, STARD8, LIFR, SCN7A, HIF1A, RDH10, PMAIP1, OASL, FAM78B, LDLR, GBP7, REELD1, HCFC1R1, TUBB2A, CFAP54, SBK3, BPGM, ERCC6L, CMYA5, ADGRG2, PLAT, GPC2, NKX3-1, KCNB1, STAP2, GPR180, TNC, SSX2IP, CACNA1I, ADPRH, EGR1, FGFR4, SBK1, TMEM150B, HMCN1, ARHGAP44, MMP25, HOXA5, HROB, RAB9B, CD24, FOXP2, CHRM2, KCTD11, REEP6, TCEANC, LIPG, GOLGA8R, KLHL24, CCR10, TMEM102, RAB42, TRADD, SLC16A4, TSFM, HLA-DOB, CCL1, PPP1R3C, CCDC74A, MEGF9, RPS6KA2, TTK, OLAH, CARHSP1, TSPAN15, NCEH1, CD72, MAML3, EXTL2, GRM6, MX1, B4GALNT1, NIPAL4, LCNL1, SRD5A3, PXMP2, RASD2, LGI4, FIGN, JAK3, CMKLR2, PTPRO, SPIB, KCNAB3, PGAM1, SH3BGRL2, ACSL3, ELMO1, AHR, BIRC3, SPTLC3, MT1X, HOXA3, PCDH18, RABGAP1, CDKN1A, NRGN, TMOD2, CDH1, TRMT9B, SELENBP1, IFI6, ABCB1, ARHGAP45, L3MBTL4, GPR37L1, STK26, UNC93B1, DGKH, ZMIZ2, BATF3, CMTM8, SDC2, ZNF267, PLEKHG2, COCH, SLC30A7, WDHD1, FGGY, KCNE3, TNFRSF19, CD58, TRIB2, TFR2, ERBB3, NT5DC3, TANC1, RHOG, TLN2, IRAK2, HAPLN1, NUDT6, TPCN1, TMEM86B, WNK4, GALNT12, WEE1, TEDC1, APCDD1, MATN4, NR6A1, HJURP, TNFSF13B, LONRF3, LST1, STARD5, SYNGR1, SLC8A3, PXYLP1, MANF, ELMO2, H2BC11, NRG1, PTAFR, FZD9, PCDH10, TNFAIP6, INSRR, KIAA1217, RRAD, VAV2, CDC42SE1, KNDC1, AK5, SLC7A11, TCEA3, HMCN2, CFAP161, LTA4H, CCDC28B, TRIB1, CSPG5, RAB40A, RHBDL3, VCAM1, RBP1, DTL, VSNL1, FZD5, HELZ2, ANKRD45, GFPT2, CXCL3, PID1, MAMDC2, IFI27, WASF1, C5, ANXA9, TACR1, HERC6, TBC1D22B, FAM222B, GRIN1, ADAM19, BHLHE40, SMIM11, P3H2, CDK18, SLC39A8, TLCD1, NFKB1, ACTN1, DOCK11, RCAN2, C3, KAZALD1, MN1, PCDHGA7, ARSL, TRIM47, MCM4, EDN1, SYT16, NFAM1, RECK, FUT2, PLEKHA7, PNPT1, NFKBIE, ADAP2, SLIT2, GRIA3, CLSTN3, MCOLN3, FCHSD2, NUAK2, AMPD3, MEGF11, KIT, ERO1A, ACKR5, COXFA4L3, FEM1C, DOK6, C1D, TDRD6, JUNB, RIMS2, TMEM63B, RHOBTB3, CACNA1G, ZNF503, INHBB, VAT1L, SLC15A3, GRIP2, TTYH2, NXPH3, PLEKHH2, ADM2, KDM4D, PCSK7, L1TD1, AKAP5, PITRM1, MUC1, ALDH3B1, PDZD7, KCNH2, SPINT1, PROX2, COL24A1, SMPD3, STARD4, CDNF, ARRB2, SLC31A2, RELA, ROR2, SLC1A7, PML, ELF4, SLC7A14, BLVRA, SESN3, CYBRD1, LAD1, ADAM33, ATP8B4, RAB20, SLC2A6, MICB, PALMD, PTPRA, DDR1, SPC24, HSF2BP, ZG16B, SERPINA1, USP18, SEC23B, COL6A6, CDKL1, PPP1R14A, AHNAK2, SPATA6L, CDR2, VWA5A, KEL, ANKRD28, CARF, C11orf96, PLEK2, TMEM171, TNFSF13, SLC19A3, TGM1, YPEL4, PTGS2, IQGAP2, ICAM2, GBP1, MIMS2, SEC31B, SLC12A6, GRAMD2B, DOCK5, KIF21B, SEMA4B, TNFSF15, SMAD9, RPS6KA1, KCNE4, IFT172, HOXA4, RASL12, FOXC1, DDB2, AQP1, IFI30, SHMT1, ZMYND12, PODXL2, GOLGA8O, SLCO5A1, PPIF, IRF8, LOC102723996, BLTP3A, H2AC11, TNF, CISH, P2RY6, TNFRSF21, CPXM2, GABRR2, SEPTIN8, OAS2, C1orf56, MARCKS, F2R, GLIPR1L2, TSPAN13, GVQW3, IL1A, ADAMTS15, PPP1R18, GPR146, SLC4A8, HRCT1, GPSM2, PHOSPHO2, RPL39L, FDPS, HOXA2, INPP4B, PDK4, GGH, INSIG1, CPA4, CACNB1, SMPDL3A, KIAA0040, PTGER2, ZNF365, HSPA1B, PREX2, VGLL3, CUBN, CFAP46, GUCY1A1, LRCH1, EGR2, STAT4, MAOB, ECEL1, IL18R1, TMEFF2, ZNF850, DUSP4, REPS2, CNIH3, MSMO1, PAPLN, SOCS3, KIF5C, RBM47, HSD17B8, IMPDH2, MEDAG, RASL10B, TTC3, STAMBPL1, IFI35, NLGN3, PKP1, MTMR4, CCZ1, CYP27B1, SAMD3, ACP5, MYCBPAP, GASK1B, LHX2, SOX12, HEATR9, MCMDC2, UACA, ANKRD35, CPNE8, GCA, BCAR1, MYD88, RASSF9, CHST15, ABCA5, TNFAIP8, CCDC71L, LYN, PPA1, HMGCS1, PALD1, EFHB, LZTS3, RAB27A, DLL1, SLC11A2, STARD9, DNAI3, MCHR1, CASTOR2, PTPRE, TRPC3, DEMA1, MTCL1, NUBPL, TMEM178A, B3GALNT1, FUZ, CA11, C6orf163, IDO2, BEGAIN, KIAA1671, SLC25A27, GLA, NR2F1, PSCA, ACP3, RHOH, SDK1, TNXB, SERINC2, DCLK3, SLC16A12, PLA1A, ARHGAP42, FBXW10B, BRCA1, PRIM1, SYNGR3, ASB2, HERC5, SPEF2, DLGAP3, FOXA1, TMT1B, PBX3, RND2, TP53INP2, RIMBP2, CMPK2, DLL4, GOLGA8Q, PRDM1, TYMS, CD82, C5AR2, MCAM, LCOR, DEPP1, VANGL2, MPP4, CD200, GPAT3, DHFR2, CXCL9, IL10RA, NLE1, BCOR, ADPRS, TMEM37, SLC46A3, SLC2A11, CORO7, FANK1, SOX15, PLEKHG4, NOS2, MNMIP1, NPHP4, MLLT6, EPS8L2, SCN1B, MRPL32, PDIA6, ADAMTS13, P2RX4, HYKK, MMP13, TXNIP, DHRS13, NIBAN1, DAPP1, HSPB8, GREM2, PELI2, CLMN, RNF144B, NINJ1, GNA15, CATSPERE, TAP1, CCDC194, PYROXD2, PHGDH, PDZD4, UCN, PRX, HAS3, ZDHHC9, PLEKHO1, RASGEF1B, C17orf67, ALS2CL, TNFAIP2, ABHD10, IL18BP, KRT80, DYSF, EZH2, KCNK10, PDK1, ASB6, PROCR, RAG1, SMIM41, ULBP2, SPIN2B, CASP10, DENND3, AKR1C3, PRKCG, FAM216A, TOX, UBE2J2, IL7R, PNMA8A, ZSCAN23, IKZF4, RENBP, ABCA9, MYLIP, MITF, HAPLN3, C4orf54, IRF4, EBF4, GALNT16, WLS, ALDH1A3, CLDN5, ANKS6, GMDS, HES4, CSF3, RET, TCF21, IL33R, KCNJ14, GINS4, SCN3A, AUTS2, ACTR3, TCFL5, CDCA3, OTULINL, PHEX, LURAP1L, VAT1, CDYL2, S100A3, GLDN, SPN, RELT, RARRES1, PDLIM4, IFNLR1, AK8, PTGES, ZNF385A, KCND2, LGMN, SLC45A1, CCL8, IRF5, CGAS, TMC6, STON1, NTM, IL6R, C20orf141, BRIP1, DRD4, CDK1, STIMATE, MARCHF4, PPP1R16B, OPRD1, PKIA, H2BC15, SEMA6D, EGFL6, STIL, IL1B, LIN52, SPHK1, ANO9, PDE7B, HAAO, ASIC1, C6orf132, KDR, CRABP1, ZFP92, FCHO1, LTB, CXCL2, SMIM14, SLC30A3, LTB4R, SDF2L1, OAS1, MTF1, RAB7B, TMEM255B, SLC43A1, GLCE, ZBTB42, EZR, PIM3, TUBB6, ARFRP1, DENND4A, CEMIP2, F3, HTRA2, NANS, GJA4, NOX4, NPAS3, SLC39A10, METTL1, SGPP2, PLA2G12A, ADA2, PELI1, CENPF, IL16, PPTC7, TRAF1, COL26A1, RSU1, CCL2, CLDN4, PLA2G3, HMSD, LHCGR, MPRIP, CCDC200, TMEFF1, LONRF1, MUC20, ROBO2, RGS20, MCTP2, PCSK4, SPX, SH3TC2, INSYN2B, RASSF5, TMEM268, NFKBIA, PRKG2, CH25H, PTPRQ, DKK1, CCDC184, ZNF467, FGF9, LDLRAD3, EPHB1, MTSS2, TEX22, DPYSL4, ACOT4, EPHB6, SNAP91, SELE, EFNA1, LDB2, IL20RA, LNP1, GPRASP3, LURAP1, PLSCR1, ID3, CCL20, SIRPA, NPTX2, MTSS1, GCNT2, DSEL, SHANK2, EPB41L1, LAMP3, FILIP1L, MARCHF3, ANGPTL4, HSCB, CMSS1, SIRPB1, SLCO3A1, CXCL10, ZNF554, TMT1A, MSRB1, CYP39A1, ZNF704, LIPC, RPS6KL1, BEX3, LGI2, PCNX3, PDE9A, ITGB5, ARHGAP27, ATP8A2, RAP2A, FER1L6, OPHN1, ROR1, ZNFX1, OLFML2B, VWCE, RGL1, IFIT1, CASZ1, RAB12, RALB, SPACA9, TNFAIP1, GRIA1, SACK1D, FGF13, EBF1, ZC3H12A, LSR, KLHL38, MFSD2A, NCCRP1, STK10, PVR, FAM222A, RALA, PNRC1, DYRK4, CCDC154, RGS1, ZDHHC23, MORN4, WDR55, PRKCD, SPPL2A, POPDC2, LHFPL6, SCARF1, GOLGA8N, PRICKLE2, CX3CL1, IRAG1, PDZK1IP1, ARMH1, SQOR, CILP2, CLCN4, FMNL3, DACT1, HSDL2, TAPBP, RHBDL1, TNFRSF18, RAB3IP, ZC3H12B, OPN3, IKBKE, SDC1, EHD4, POLE2, IL17C, ANKRD30B, EPOP, PDK3, EGR3, ATP8A1, GBP4, VMA22, ABCA8, ZNF521, EYA1, ACVRL1, KBTBD3, CLU, HAUS7, SATB1, SLC51A, LRRC20, PECR, NPM3, NECTIN1, EPHA5, ME3, MINDY1, EPS8L1, SFMBT2, CSRP1, CD83, MAP2K6, SHC3, LDHC, AFMID, THYN1, RGS2, BDNF, NPR3, PRRT1, BNC2, CYGB, SLC43A3, ADCY5, SH2D2A, NGFR, STAC, ELOVL7, ADGRB2, AMPH, ANXA3, PPIL6, NCOA4, CFAP300, CYB5R5, WDFY4, HARS1, PPM1K, IRS1, FAM110A, RFX8, NPAS2, LRRC1, ID4, PLAAT2, RASGRF1, EREG, THSD7A, PTCH1, ABCA7, IFIT2, KIAA0825, NCOA7, GPR162, DCP1A, DLX1, AGAP2, SLC2A4, BCL6B, MAP7, RASSF2, H2BC4, EPAS1, FLT1, GPRC5B, MMP12, SLC9B2, PYGM, MAP3K20, CABCOCO1, AFF2, UNC13A, KLF7, PHLDA2, TFDP2, ADAMTS3, C1QTNF7, ANK1, MMP1, AP1S3, RFPL4B, RIPOR2, WDR27, ISG20, LACTB, NFIA, ZNF10, WNT11, STRBP, CTXN1, ANO1, FSBP, PGD, MAP3K7CL, PNPLA7, MKI67, MAP3K5, LYPD5, ESPL1, DUSP5, FTH1, SKP2, CD34, SLC44A3, PDK2, TFPI2, AFF3, SCN11A, LIN7B, IFNE, IBSP, OXER1, RHBDF2, SLC25A28, ITIH3, KCNJ6, PCNX2, XBP1, GNG4, SPRY1, KITLG, SHB, MST1R, CADM1, LPAR4, IL1RN, ATP1A2, FRY, PLXDC1, ATP7A, IL3RA, IL33, EFHC2, ADAMTS1, DNALI1, TMEM106A, NEIL3, KANK2, FSCN1, ITPR2, MAP3K8, FAS, DCHS2, SEPTIN4, RNF19B, ATP8B3, IFNGR2, ADHFE1, CTDSPL, SEMA7A, MAOA, GOLM1, SLC16A14, FHAD1, NKX3-2, TTC12, EDNRA, PSTPIP2, BRME1, IL6, DMGDH, PLEKHG1, D2HGDH, GALM, SLIT1, MAST1, TSHZ1, EPHB3, HSPB2, EFCAB13, ATP6V1G2, RHBDL2, CYP51A1, IL32, INHBA, ABCC11, GDF6, NRIP3, BID, ACOXL, TNFSF10, VSTM4, JPH2, ZMAT3, INSYN2A, MYO3B, PIANP, DIO2, TFAP4, PCDHGC5, KCNA3, FDXR, ABTB2, ITK, HPN, ZWINT, CHST2, FNDC3B, DPF3, TMCC2, CREM, MAPK10, IRF7, OGFRL1, NETO1, PFKFB2, RGS9, GLCCI1, PPP1R15B, MGARP, TP53BP2, MOV10L1, CLEC1A, PPP3CC, DEPTOR, KIAA0408, CLYBL, MMP3, SYT14, SAMD14, SYNPO2, ZC3H6, EVL, MECOM, VWF, TXNRD1, ZP3, ACKR1, MNS1, OSR1, RAB29, SSTR2, PLK3, PPP2R1B, TRIP10, NTRK1, ADAMTS5, STEAP4, GDF15, NPIPB2, RAB27B, CEACAM1, SLC13A4, CHD9NB, ERRFI1, PLXNC1, YPEL1, GMPR, FGF7, MEST, PKDCC, ALPK3, BOC, ADCY4, PAPPA, PPARGC1A, GPR84, GYPC, SDC4, SH3D19, HELB, ZHX3, DPH5, LIMD2, MARCKSL1, CSF2RB, MYO15B, GDNF, IMPA2, ATOH8, AIM2, NUP210, TPI1, CTNNBL1, GADD45G, GCH1, ACSL1, SAT1, ANO3, IDI1, KLF15, CAMK2B, ENOX1, NOCT, GPER1, ANKS1B, LRP2, DENND2A, CACNG4, CDH6, SQLE, GP1BA, LRRC2, METTL27, MUC4, FOXQ1, ANKRD13B, SELENOM, C11orf87, GALNT15, MAF, FKBP2, TBC1D4, TMEM143, CRISPLD1, SEMA4G, SNTB1, NETO2, TNFAIP3, COX17, RETREG1, THNSL1, FAM229B, CEP15, NMUR1, FAM180A, CCDC171, PRICKLE3, STX11, ANGPT1, PLXDC2, TLR3, ATF5, RSAD2, LOC400499, SLC14A1, PCNX1, INA, BICC1, TRIM36, TCIM, ATP6V1C2, TEX9, PRELP, GBGT1, PRKCQ, BCL7A, SSTR1, SUSD6, SAMD12, PTGER4, C14orf132, RIGI, GCK, SPATC1L, ARL5B, IFIH1, SOCS2, RGS4, OVCH1, ACP7, RNF157, GPR85, IRAK1BP1, NOD2, ZNF573, SAMD13, RAVER2, SLC25A29, KCNK2, BBC3, SH3RF2, RFTN1, SEMA4C, FPGT-TNNI3K, SLC1A3, MT1F, SP110, PRELID1, AFAP1L2, TRIM14, ALDH1A1, EBPL, PROX1, CCL5, PSORS1C2, SUSD4, SLC43A2, MBNL3, CALB1, WWC1, XIRP1, INKA2, SAMD10, ADORA1, FGF14, TICAM1, EPOR, TMEM117, ST6GALNAC5, MSR1, RDH5, ALKAL2, SMIM8, CXCL14, FLRT2, LRRC17, C20orf96, SELENOP, FOXF2, CPEB1, ACY1, FGF17, ECI1, PI4K2B, KCNA1, NKAIN1, CLIP2, ICAM1, NEURL3, FRRS1L, TMEM132B, CCND3, TBC1D8, IL27, CXCL5, NRP2, EHD3, DBI, OMG, FLNC, AMOT, CCDC74B, ABHD14B, AMY2B, KIF4A, GDF5, SLC38A5, UBE3D, ADH1B, TMEM217, RGS7, STAT5A, HPCAL1, FCGBP, CAMK1G, AATF, FGFBP3, ZPLD1, RANGAP1, SNX29, TUBB2B, PDE4B, ACOD1, UBD, CPNE7, CGNL1, HSFX2, CAMK4, PDE1A, C2orf66, APBA2, ELFN2, SLFN5, NIPAL3, KBTBD7, CCDC9, CACNA2D3, TIGD2, AKR1C2, DNM1, TNFSF9, HLA-DQA1, EMILIN2, LITAF, BEST3, ALDH3A1, CFB, ASS1, NTN5, HSD17B6, CCSER2, NUDT10, BST2, AOX1, ABCC4, MLKL, EPB41, GAMT, SRF, SCARA3, P2RX2, ARL4C, SPAG8, C3AR1, OSMR, CCN3, SARDH, B4GALT5, USP44, SNCA, TIFA, SLAMF8, LIMK2, IL4I1, RBM43, SRGN, RELB, CDHR3, F2RL2, MLPH, ABI3BP, SMIM43, RIPK3, HORMAD1, ARHGAP9, ZNF214, HLA-DPB1, IGFBPL1, JRK, PTPN2, DOCK8, GXYLT2, CLDN1, MEI1, MXRA8, PGK1, CAVIN2, MGAT4A, MTFP1, BAZ1A, CHRNA1, ZNF296, LMNB2, NEURL1B, CMTM1, CTSS, WNT4, COL22A1, RIMS1, M6PR, DMRTA1, ARHGAP19, ZFHX2, KLHDC1, CLMB, HMGCR, KLF17, PDZD2, ADAT2, CYTH3, OAS3, BMP2, EXTL1, PIERCE2, ABCA6, FAHD2B, PTH1R, NDC80, NME5, CFH, SGK2, KCTD16, CA13, LSS, NFKBIZ, NECTIN2, GLRB, SERPINB9, LTK, RSPO3, ACTN2, CD38, FAM86B1, CHST11, RARB, GPR68, NEK10, JAK2, ETV1, CD248, TNFRSF8, ANKLE2, FNBP1L, CXCL11, LYRM7, TMEM25, LOXL4, HIVEP2, FAM161A, CKAP4, ITGA5, PRCD, KIF18A, MAFB, BCL3, SEC14L5, HTR7, NCS1, ETS1, DHX58, ISYNA1, HIVEP3, SLC39A14, LAMB3, ALAS1, KRTAP1-5, MT1A, KCTD14, ARID5A, STOX2, RASGRP1, MRGPRX3, P4HA1, CEP126, ABCC6, GALNT5, C10orf105, CCL13, ARHGEF11, RELL1, FAM171A2, PAX5, IL7, ZBTB46, CCDC68, PABPC1L, CYP1A2, ADH1A, MARCHF10, SCAI, TMEM62, INTU, MYBPH, DIRAS3, TYK2, BTG3, THSD4, ARMC12, MAP3K12, KLHDC9, CD44, SLFN11, PINLYP, B3GNT2, APOLD1, RASL11A, TMEM8B, TUB, HLTF, DTWD1, UHMK1, BCL2L14, NCAPG, ASPM, TIMP4, MXD1, MTARC1, MEFV, BNIP3, KLHL13, SLC22A3, CABLES1, AKR1C1, NOXA1, HYOU1, HBEGF, GCSAM, ASCL2, ADAMTS2, MVK, LRRC3, ASTN2, FXYD6, GPR137C, TNIP1, RTL10, PCDH9, B3GALNT2, TGFBR3, FOXRED2, TAP2, NPM2, ZNF577, PIP5KL1, SGK1, TMEM87B, PFKFB4, TEAD4, NUP62, SIPA1L2, CFAP69, METAP1D, GAP43, MX2, HLA-DOA, PTGIR, FAM241B, PLEK, ADAMTS7, SLC2A5, CNTN2, CD70, ACHE, CSDC2, BMAL2, SNN, SBNO2, FBXO15, MAP2K3, PRAM1, RGS16, EPB41L4A, LAMA1, STN1, KLF5, SIDT2, DNAAF11, CAND2, VPS37D, MACROD1, DOC2B, GNAO1, FYB1, FMO3, FAM117B, PRSS23, RFC2, STING1, KCNJ15, SPRY4, A4GALT, BCL2A1, BLZF1, HAS2, TTC39A, CC2D2A, CYP7B1, TRIM45, NPHP1, ADORA2A, CNTNAP1, SLFN12L, AKR1B1, SLC38A4, FHL1, RNF121, PLBD1, RASEF, PXK, SLC39A6, KLK10, SERPINB8, ASPA, ALDH1B1, SNX10, RFX3, TSPAN33, MYO10, GEM, KHK, LDHA, ANKRD37, CCN4, SOX6, SCRN2, KYNU, NFATC2, RNF122, CDH22, CXCL1, ATF3, MRGPRX4, ACTB, NFKB2, ST3GAL5, SLC25A25, GSTM2, CACNB2, CDO1, OTOGL, CLSPN, IFNAR2, PDGFD, NTN4, ZCCHC18, FDCSP, UXS1, TEX11, CALHM6, TMEM120A, TMEM51, E2F7, NUDT13, CIT, SGCD, FAM177A1, SLC19A1, HCK, CORO6, DUSP2, SOX9, PRR16, RAP2C, HS3ST3B1, TBX15, IDO1, CNGA3, PAQR8, ANK2, RALGDS, PLEKHA5, NALCN, EVA1A, EPHX2, MMRN2, LBX2, PAMR1, ISG15, TNFSF18, KRT4, ADAM23, HOPX, SLC37A1, BRINP1, CBX4, RBM20, PGM5, ATPSCKMT, TOP2A, STK40, CHDH, AKNAD1, KATNAL2, PHF7, CDH24, ESPN, MIIP, PCDH17, CRABP2, CSTA, KIF22, ZSCAN31, NFKBID, PIM1, SHROOM2, IL15RA, BAALC, DNAI4, MAFF, NAALADL2, TPPP3, EXOC3L4, SRGAP3, SIGLEC1, DYNLT4, SLITRK6, SLC26A4, EAF2, CACNG8, VEGFD, HK1, GDF10, NAMPT, ZBTB21, C21orf58, TMX1, ELOVL2, CENPH, CSRNP1, ACVR1B, IER3, CRYL1, DAPK3, SLC40A1, MACROH2A2, TRPA1

Column: 12931_2022_2046_MOESM1_ESM.xlsx-TNFwIFNvsIFN-Unnamed_1
Genes (1886): FXYD6, P4HA1, CDK18, DIO2, PPP1R15A, MVD, JAK2, HSCB, TFPI2, CYP27B1, KCTD11, CXCL3, RDH10, LACTB, ITPR2, JPH2, DOCK5, DYSF, LHFPL6, TYMS, ETV1, RBP1, IL7R, PLEK2, LYN, ERO1A, RHEBL1, FMO3, SLC51A, CFAP300, PCDHGC5, BIRC3, IRAK2, KIT, TMEM106A, IL16, MAFB, GBGT1, KCNJ15, HOXA5, FOXA1, GPC2, CCZ1, PNPLA7, GPR146, TRADD, KLF15, TSPAN13, SPINT1, CXCL2, NUDT13, ISG20, SCAI, PLK3, RASSF2, EYA1, CDCA3, PIERCE2, IL7, AK5, SCARA5, INTU, HSPB2, SYNGR1, MCMDC2, AOX1, CDKL1, MXRA8, C1D, MAP3K15, RGS1, NCCRP1, UBD, UXS1, HARS1, IDO2, GALM, MAOB, METAP1D, PLA1A, IL10RA, TMEM62, SLC38A4, LOC102724474, SLC15A3, MLKL, NFKBIZ, FZD9, SSTR1, SIRPB1, FLRT2, DENND4A, ABCA9, PCNX2, KLK10, LBX2, RSAD2, NPAS3, STAMBPL1, SCARA3, SLC25A28, C3, GRAMD2B, MEFV, ACSL1, STIMATE, NKAIN1, FNBP1L, BCL3, HSD17B13, ABCC6, SEPTIN4, BCL2A1, LTK, FZD5, PTGES, GABRR2, MTSS2, ABCC11, DPYSL4, SLITRK6, ERICH2, RBM20, STK10, PROX1, THYN1, IL18BP, CLCN4, C6orf163, CHST15, TRAF1, ECI1, AMPH, DLL1, PNMA8A, RNF157, TMEM102, NPHP1, SBK1, TFAP4, CACNA2D3, DPF3, AATF, HRCT1, ARRB2, KLHL38, WDR27, CORO7, BDH2, LIFR, RIPOR2, NIPAL3, IFI27, PROX2, PREX2, LURAP1L, MGARP, TET1, TMEM268, PPP2R1B, EPHA5, KCNA1, LCNL1, CDYL2, RELL1, VCAM1, SLC16A12, RGS16, TMEM8B, RAB40A, CHST11, FRY, INSRR, PRKCG, PTGS2, MTFP1, POGLUT1, GMPR, PIK3AP1, BRME1, UCN, TMOD2, ADH1B, KIF22, CGNL1, SRGN, SMAD9, DLX1, NUP210, SRD5A3, PVR, ENDOD1, STING1, PGAM1, FHAD1, MAF, APCDD1, NBN, MX1, GPR180, TNFAIP3, CISH, CFB, KDM4D, LGALS9, RAB7B, KLHL24, FDPS, HAAO, NETO1, ERRFI1, KIF20B, RARB, EPAS1, TEK, CCND3, IFI30, TTYH2, NIPAL4, HOXA2, FNDC3B, CDO1, TSFM, GLRB, CDH24, OPN3, DNALI1, SOX12, ZFP92, RDH5, CSTA, NEURL1B, RIPK2, CR1L, PRKCD, DNAI4, LCOR, REPS2, ARID5A, RGS2, DPH5, C1orf56, FAHD2B, KCNK10, IBSP, MAP3K20, EPHB3, RHOBTB3, SCRN2, ZSCAN31, ELF4, CPNE8, ZDHHC23, ADPRS, AKR1C1, OASL, LDLR, IRF4, DEPP1, OMD, TPPP3, MARCHF3, GUCY1A1, GSTM2, FUZ, RASD2, HROB, CATSPERE, TMEM37, FAM180A, TMEM91, PFKP, MACROH2A2, GRIP2, SLC43A2, MAPK10, IRF8, CMBL, MATN4, ADA2, SPATC1L, OLFML2B, MYCBPAP, ZNF385A, RABGAP1, NOX4, BEX3, CMKLR2, DNAI3, ADAM23, STOX2, DEPTOR, MAP7, CASP10, SQOR, MMP12, TNFRSF18, IL4I1, ADAMTS15, RELT, SARDH, NFKBIE, SLC19A3, AMPD3, C11orf96, UNC93B1, STN1, HELB, NPTX2, KRT80, AIM2, SELE, SLC19A1, LIPC, CNTNAP1, TMEM86B, RGS7, PAX5, PIM3, SLCO5A1, MYD88, ITGA5, XIRP1, SLC13A4, KCNE4, PINLYP, INSIG1, TACR1, IER3, ERBB3, ZNF503, HLA-DOA, ARAP2, LTB4R2, SOCS3, LAD1, PLEKHA7, AFMID, LIN7B, PCNX3, SUSD4, CH25H, EHD4, ULBP2, PHYHD1, PTPRQ, RASEF, INSYN2B, GLDN, ANKLE2, ZBTB42, STK40, PDGFRL, SLC45A1, SLC39A6, UNC13A, FYB1, VSNL1, JRK, HAS2, OPHN1, TMEFF1, TNF, KIAA0825, HLA-DOB, BTC, CARF, DOCK11, COLEC12, PRAM1, MANF, CCDC74B, SLC8A3, PRICKLE3, TMEM255B, PPP1R18, CPNE7, PSCA, GREM2, SNX29, MPRIP, MPEG1, SCN7A, RASSF9, PPIF, DUSP4, APOLD1, ADAMTS1, RCSD1, MSMO1, WDR55, MAPK11, SAMD14, KHK, NFIA, H2BC15, PLXNC1, KRT4, MOV10L1, FAM171A2, RASGRP1, ANGPT1, NPM3, CCDC74A, GRIA3, GBP1, GYS1, AKR1C3, IFIT3, CTDSPL, CXCL1, RIMBP2, ACOX2, MEST, PXYLP1, CACNB1, RECK, TNFAIP2, KRTAP1-5, GOLM1, TNFSF15, HORMAD1, PLCD3, ATP8A1, HIF1A, GJA4, TNFSF18, SSTR2, EVL, TMEM171, ZMIZ2, LSS, NECTIN1, MTMR4, SMIM41, VSTM4, CD274, IL18R1, CCDC68, FGF9, MUC4, CMYA5, DYNLT4, CD200, ICAM1, IRF5, RIMS1, IFIT2, RGS20, CENPH, RAB12, IQGAP2, SLC2A1, MMP1, MCTP2, FAM117B, DBI, ELOVL7, SPX, RTL10, ASTN1, ASS1, ATPSCKMT, TAP2, PRRT1, HYOU1, TMT1B, PRDM1, PIEZO1, HAPLN1, OTOGL, SLC26A4, ABCA8, PGK1, ARTN, C1QTNF7, ESPN, FAM222A, SRFBP1, KIAA1671, MVK, GDF15, CFAP54, FAM177A1, CACNA1G, ITGAL, MMP25, ZNF521, ELOVL2, TANC1, ADH1C, SERPINB8, ALPK3, GDNF, CAPS2, PLA2G3, GPR137C, SH3BGRL2, PPP1R3C, MAP3K8, JAK3, FOXF2, SLC30A3, SLC38A5, YPEL4, NUBPL, ASTN2, ADCY5, FILIP1L, MYLIP, EHD3, INHBB, HM13, CDHR3, TLCD1, ME3, GALNT5, KHDRBS3, TDRD6, NFATC2, EFCAB13, CAND2, CABLES1, WIPF3, LAG3, ADAP2, ANK2, EZH2, PCDH10, KCNA3, SH3RF2, IFNLR1, ROR2, ARMH1, FOXRED2, HYKK, RNF19B, KAZALD1, SMIM43, APBA2, MST1R, RBM43, ALAS1, ARHGAP42, ST6GALNAC5, ZC3H6, TNFAIP6, PDK3, BID, PMAIP1, SDC4, LRRC1, SIRPA, SH2D2A, TBC1D4, PCDH9, MMRN2, AMY2B, USP44, PLBD1, NFKB2, VAV2, DNAAF11, TNFSF9, KATNAL2, ALDH1A3, CALB1, DENND2A, DCLK3, C3AR1, KIAA1217, ACTN2, MN1, KCNK2, ZNF296, CHRM2, RND1, EBI3, PRKCQ, FKBP2, SYNGR3, TNC, MALL, SYNPO2, SRGAP3, PRPF3, SBNO2, KCNJ6, FAM171B, SLC1A3, LGMN, BOC, LRP2, NOXA1, ACOT4, F2R, CCDC184, CACNB2, PDZK1IP1, ZNFX1, PAPLN, ADCY4, ICOSLG, SLC39A14, GRINA, KCNE3, SMCO2, CKAP4, HJURP, SNAP91, TEAD4, SLC7A14, CPA4, ARMC12, EBF1, E2F7, OSMR, FEM1C, TRIM25, FBXO15, FAM229B, GPAT3, TMEM35A, ZHX3, VWCE, BTG3, TIGD2, IFIH1, MXD1, IRF7, LITAF, TP53INP2, RHBDL3, ZC3H12A, CA13, CD44, EPB41, PTGER4, TMCC2, TFR2, DUSP2, MUC1, KIF5C, ADAT2, AUTS2, RAP2C, IL17C, CCN4, BHLHE40, NR2F1, PDPN, HERC5, THSD7A, DBP, HTRA2, SHC3, ANKRD30B, CPXM2, MARCHF4, SLC7A1, LAMP3, METTL1, ANKRD13B, AK8, SATB1, SLC16A4, RPS6KA2, SPATA6L, RNF144B, MYL3, MAML3, ANXA9, FLNC, B4GALT5, ZMAT3, CNIH3, BCAR1, M6PR, NFKBIA, PCDH17, MCHR1, HSD17B11, FAXDC2, KLRD1, ZNF850, EAF2, CEP126, LURAP1, ZFP36, CYB5R5, RIPK3, CLDN11, STK32A, SEC14L5, CLYBL, SHMT1, STAT4, DLGAP3, BST2, PXMP2, CDC42SE1, EDNRA, LRRC2, SEC31B, RASL10B, CMPK2, BRIP1, TEDC1, INKA2, GPRC5B, GRIA1, NT5DC3, PLEKHH2, ADAM33, IL32, GMDS, SLC30A7, BCL6B, TTC39A, DRD4, ANO9, SDK1, TEC, KLHDC9, PPP1R16B, PTCH1, PLA2G12A, FER1L6, ASPA, FHL1, CCL11, ACSL3, FCHO1, TNFSF13, C11orf87, F2RL2, SLC39A8, KLF5, NFKB1, STAP2, TMEM178A, SEMA4C, CACNG8, VMA22, MCM4, TMEM217, FAM110A, TXNIP, CLU, KCND2, CCN3, THSD4, RARRES1, SPPL2A, WDFY4, EFHC2, CD248, DMGDH, GP1BA, ABTB2, DHX58, PLXDC1, PHOSPHO2, KEL, INSYN2A, SESN3, DIRAS3, AQP1, RGS9, NCOA4, GLA, SLC9B2, LRRC17, CXCL5, NTN5, KBTBD7, ABCC4, SLC40A1, EMILIN2, FBLIM1, TCEANC, IL6R, MRGPRX4, ADAM19, MT1A, NXPH3, BLVRA, GSTA4, LDB2, SBK3, P2RY6, MINDY1, ARHGAP27, MPP4, CNTN2, GPR68, NAGA, STRBP, HLTF, RALA, SCN11A, FMO2, MACROD1, SGCD, IGFBPL1, ACY1, SDC2, TMSB15B, ACAT2, FAM241B, EGR1, ABCA6, EPHB6, PKIA, STEAP4, ACKR1, CLIC3, HERC6, TSPAN2, ACVR1B, DAPP1, LIMD2, B4GALT4, PTGIR, SLC16A14, FTH1, PBX3, RHOH, CAMK1G, TCFL5, RFTN1, LTB, LRP4, RNF121, PIANP, HMGCR, CYP1A2, LYPD5, TMT1A, CRYL1, TEX22, TRIM36, ACTB, CASZ1, SMIM14, IRAG1, SAMD12, HSFX2, CACNG4, DDB2, ZNF467, MTSS1, RALGDS, SMPD3, TIMP4, NDC80, STAT5A, GBP7, ISYNA1, HAS3, ZNF577, RBM47, RANGAP1, MT1G, ROR1, NTM, ASB6, WEE1, TCF21, STARD4, OMG, OGFRL1, NEXN, PHLDA2, TRIM14, SERINC2, TFAP2E, TNIP1, PKD1L2, HES4, STARD8, DUSP8, AFAP1L2, RASGEF1B, PGD, NRIP3, PLPPR4, H2BC4, CCL8, B3GALNT1, FLRT3, MECOM, PNPT1, SNCA, MT1M, LPAR4, MKI67, GRAMD1A, FOXQ1, NPR3, GPR84, DENND3, NKX3-1, MAMDC2, DEMA1, MMP13, MAOA, CLSTN3, FAM78B, YPEL1, ID3, STAC, EBPL, LRCH2, NEK10, PYROXD2, JUNB, IFI6, FCHSD2, RND2, PML, SAMD10, HMSD, ANO1, TNFRSF4, INHBA, RASL12, SNX10, MARCHF10, NINJ1, KYNU, ZBTB21, COX17, TMEM51, FLT1, CCDC171, OLAH, EVA1C, DDR1, MT1X, IFI35, S100A3, BCL2L14, NFAM1, GALNT15, MITF, TMEM38A, CX3CL1, LIPG, RFX3, GASK1B, DUSP5, CEP15, SEMA6D, H2AC25, ATP8B3, HPCAL1, KIRREL1, TNFAIP1, REELD1, PRELP, UBE2J2, ACP3, SLC37A1, CFH, LGI2, TSPAN33, ZFHX2, LRRC20, C20orf96, ALDH1B1, ALS2CL, AKR1C2, GPR85, CORO6, OXER1, NFKBID, PODXL2, BAALC, ABCA5, ALDH1A1, ZNF365, EFNA1, SPIB, KCNAB3, DLL4, IRAK1BP1, RHOG, ACTN1, LYRM7, TYK2, ADPRH, SMPDL3A, BLZF1, PLEKHG2, FSCN1, TBC1D22B, MYC, PNRC1, TMEM117, TNFRSF8, SLC2A4, PDE4B, AFF2, FGFR4, IL27, RAG1, MEDAG, LRCH1, IL15RA, BICC1, PELI1, MYO10, SAT1, ANO4, IL31RA, SEMA4G, GAP43, COCH, VWF, RASGRF1, RGS5, HS3ST3B1, SPC24, ACOD1, PLSCR1, P3H2, TNXB, SNN, ABHD14B, ARHGAP31, COXFA4L3, NIM1K, FAM216A, HSPA1B, TOX, CRABP1, GBP4, TNFSF10, GDF6, COL22A1, DKK1, NUAK2, SLC7A11, NR6A1, SIGLEC1, PLEKHN1, ABI3BP, ATP6V1G2, LAMA1, CXCL11, MRGPRX3, RELA, SH3TC2, SGK2, ZG16B, LHCGR, CLSPN, SERPINA1, ENOX1, KLHDC1, FRRS1L, ZNF214, NPAS2, HLA-DMB, FBXW10B, MTCL1, HBEGF, GCSAM, RFPL4B, AMOT, BNC2, SLC31A2, WNT4, SH3D19, B3GALNT2, RAB3IP, HMGCS1, GADD45G, CCDC194, C17orf67, DOK6, C2orf66, PHF7, PPIL6, GARNL3, GCH1, COL24A1, NAALADL2, PLXDC2, DTL, LONRF1, CCDC9, AHNAK2, LAMB3, MICB, GPRASP3, ITGB5, PCDHGA7, STON1, PKP1, CMSS1, PLEK, KIAA0040, MBNL3, TNFRSF19, GLCCI1, GAMT, PIP5KL1, ZNF711, IKBKE, C14orf132, TGM1, UBE2T, TCF19, ASB2, CYP51A1, MARCKS, ASIC1, RHBDF2, FSBP, COL27A1, LDHA, SMIM11, IL1B, PLAT, SLFN12L, CLMB, TRPC3, FAM227A, NOD2, ANK1, TEX9, INSIG2, CCSER2, RFX8, SPEF2, EPB41L4A, TGFBR3, MTARC1, CNGA3, EPOP, ACOXL, NPIPB2, CCL5, GPR37L1, MMP3, TUBB2A, ZC3H12B, CC2D2A, CD40, EPS8L2, P2RX2, MX2, CSF2RB, PKDCC, FGF7, NAMPT, HMCN2, ACVRL1, ACCS, RAP2A, NALCN, ADAMTS5, CSRP1, TDRD7, HSD17B6, HAPLN3, PROM2, PDZD4, ESPL1, DES, ACKR5, C21orf58, ENPP5, GXYLT2, L3MBTL4, ITIH3, MIMS2, INA, ARL5B, TFDP2, ANO3, DSEL, RASSF5, C6orf132, CREM, THRB, RPL39L, SACK1D, AGAP2, MEGF9, MAFF, TUBB6, GPSM2, ANXA3, SPACA9, ANKRD37, PRCD, RETREG1, SELENBP1, SIDT2, FAS, CXCL9, BAZ1A, FAM86B1, PCSK7, RSPO3, TRMT9B, CCL19, PDE1A, SYT16, SDC3, CASTOR2, GDPD1, TSHZ1, SGK1, METTL27, KLHL13, BPGM, HSPB8, C10orf105, IFNAR2, PDE1C, NKX3-2, RALB, TP53BP2, ACTR3, ANGPTL4, NTN4, NLGN3, SLC4A8, MFSD2A, MEGF11, LDLRAD3, LRRK2, ACP7, GRM6, IFNGR2, INPP4B, VPS37D, FOXP2, SLC11A2, BDKRB1, RPS6KL1, LTB4R, PPM1K, HPN, PCNX1, LIN52, ANGPTL2, STARD5, PLEKHO1, PDE9A, CD82, CACNA1I, VANGL2, CSF3, STX11, ATF5, RASL11A, FAM222B, GNAO1, MAP3K5, HLA-DPB1, NOCT, KDR, AHR, ATP7A, GCNT2, PPP1R15B, CMTM8, TTK, PDE7B, CDR2, SLC46A3, RIGI, NUDT6, ROBO2, TNFRSF21, KLF7, EGR2, NCS1, LIMK2, CFAP46, GSTM5, CDH22, VEGFD, RIMS2, MIPEP, SP110, PTAFR, SEMA4B, EPOR, MUC20, TMEM143, TBC1D8, SDC1, FICD, LTA4H, AKAP5, ATP10A, EZR, LZTS3, LHX2, ZNF10, LOC400499, MYB, TMEM150B, IL1A, NEURL3, ELFN2, SLA, HLA-DMA, HSDL2, ADM2, NOX5, DIAPH3, TOP2A, IKZF4, WNK4, LNP1, PTGER2, HLA-DQA1, RAB27B, TPI1, TRAM1L1, PPP1R14A, MAST1, GPR162, LDHC, SPN, NXNL2, KLF17, IDI1, WASF1, HCFC1R1, SPICE1, CD83, STK26, BEST3, DNM1, HMCN1, BCL7A, TLR2, RAVER2, PICALM, TSPAN15, PAPPA, TMEM87B, ZP3, TRIP10, FCGBP, VWA5A, TAP1, ORAI1, L1TD1, ZDHHC9, CYTH3, SERPINB9, PITRM1, CLEC1A, IL20RA, LMNB2, CLDN4, C5AR2, CD38, FDXR, SOX9, USP18, RBBP9, SLC39A10, TRIM47, ZSCAN23, IRS1, EREG, EID3, MCOLN2, DOCK8, FGF17, SLC25A25, CHSY3, C21orf91, EPHX2, AP1S3, PHGDH, ARL4C, RRAD, CTNNBL1, CAMK2B, KCNH2, BEGAIN, SLCO3A1, SCN1B, PLEKHG4, RGL1, STIL, PAMR1, PFKFB2, VAT1, TRAIP, NETO2, ARHGAP26, HCK, CD70, ARHGEF11, IDO1, DHRS13, PDIA6, EGR3, OPRD1, MARCKSL1, MAP3K7CL, PTPRA, PDZD2, ARHGAP9, ATP8B4, ELMO2, CCL2, ISG15, MAP3K12, ABCA7, SOX6, PRKG2, CD34, ATP8A2, WNT11, HK1, KCNJ14, MNMIP1, PRSS3, MYO3B, IL3RA, GLCE, CENPF, GNG7, CALHM6, SSX2IP, MSC, ADORA1, LONRF3, MSRB1, NANS, TRPC4, RNF2, CSF1, REEP6, FAM131C, ADGRG2, TUBB2B, WWC1, KIF4A, SUSD6, TNFRSF9, LCP2, RHBDL1, CAMK4, CDK1, RSU1, CSPG5, TLR3, EXTL2, BDNF, PDK2, FUT2, RPS6KA1, GINS4, GOLGA8N, ARHGAP44, CTXN1, TICAM1, MRPL32, RGS4, ANKRD35, ANKRD28, DRAM1, AKNAD1, PLCB1, MTF1, PDLIM4, PXK, HSF2BP, ANKRD45, SYT2, BRINP1, DGKH, GRIN1, CA11, ID4, CXCL10, PDK4, FGF13, LST1, GALNT12, TMEFF2, GFPT2, CYP7B1, SNAP25, PHEX, ADAMTS13, SCARF1, NGFR, NECTIN2, MYO15B, SLC43A1, TNFSF13B, SPHK1, HIVEP3, ITK, NTRK1, DHFR2, SKP2, FMNL3, FIGN, HAUS7, PTPRE, LSR, ESM1, PDK1, KCTD16, RAB42, BCOR, ST3GAL5, HIVEP2, TCIM, NCOA7, C3orf38, DAPK3, PI4K2B, LGI4, KBTBD3, ETS1, SLC44A3, PPA1, SLC1A7, SPRY1, CCL1, MORN4, MYH11, CSRNP1, B4GALNT1, NPM2, RCAN2, SYT14, CGAS, EXOC3L4, PDZD7, TMEM120A, IFNE, FPGT-TNNI3K, PPL, SLFN11, NRP2, CD58, ADAMTS4, TNFAIP8, SEMA7A, IL33R, EXTL1, SOCS2, WDHD1, IMPDH2, ACP5, CCR10, GEM, TMX1, GNG4, GPER1, PCDH18, GOLGA8Q, ELMO1, CMTM1, MAP2K6, CSDC2, TTC3, ARHGAP45, SLIT2, SAMD13, SOX15, SAMD3, ATF3, ADAMTS7, FSTL3, ZMYND12, EPHB1, P2RX4, ATOH8, CDH1, SPIN3, NUDT10, BATF3, NCEH1, CHST2, TBX15, CILP2, TMEM25, TRIB1, SLAMF8, IL1RN, CYGB, POLE2, ZNF704, SLFN5, PROCR, ALDH3B1, OVCH1, F3, FOXC1, SLC12A6, PRIM1, PYGM, CPEB1, SMIM8, ASPM, CCDC71L, KCTD14, PID1, GDF10, BMP2, NIBAN1, FDCSP, RENBP, NCAPG, CFAP69, FGFBP3, PPP3CC, HOPX, HOXA4, LRRC3, EVA1A, ZCCHC18, CAVIN2, MAP2K3, CABCOCO1, CHRNA1, RET, SLC25A29, CFAP161, SUGCT, NRG1, PRELID1, TRIM45, DACT1, CD72, CYP39A1, IFIT1, KANK2, ZBTB46, SPAG8, PECR, ZNF573, VGLL3, PSTPIP2, CBX4, CEMIP2, GALNT16, D2HGDH, ARFRP1, OAS1, RNF122, IMPA2, SPIN2B, GGH, SLC2A11, NRGN, CCL20, COL6A6, ALDH3A1, PCSK4, MYBPH, UACA, HSD17B8, NPHP4, GNA15, PPARGC1A, SQLE, C5, PDGFD, ADH1A, GOLGA8R, SPRY4, WLS, PTPRO, AKR1B1, ADAMTS3, PLAAT2, MSR1, CCDC154, ASCL2, NOS2, CUBN, TXNRD1, SELENOM, CIT, PRSS23, ADORA2A, TMEM63B, EPS8L1, MCAM, CTSS, LYL1, HLA-F, PRX, CRABP2, KITLG, FAM161A, ATP6V1C2, ADGRB2, ABHD10, SGPP2, EFHB, ACHE, ANKS6, ZNF554, CLDN5, VAT1L, BBC3, CCDC200, NEIL3, GDF5, NUP62, ADHFE1, ARSL, SLC25A27, HTR7, PRR16, SELENOP, TUB, ADAMTSL1, HELZ2, P2RX6, MT1F, SLC25A23, SEC23B, DYRK4, PGM5, EBF4, GLIPR1L2, CARHSP1, TRPA1, VIT, RAB20, SLC2A5, OAS3, ERCC6L, XBP1, PRICKLE2, IL6, BLTP3A, GOLGA8O, PALMD, EDN1, RAB9B, CHDH, OSR1, LAMA3, ALKAL2, C1QTNF1, TRIB2, COL26A1, SLIT1, CD24, EGFL6, IL33, POPDC2, LOC102723996, DCP1A, TTC12, MCOLN3, GVQW3, MLPH, C20orf141, SFMBT2, RAB27A, STARD9, SLC14A1, BNIP3, BATF, UHMK1, SLC43A3, ADAMTS2, CEACAM1, ZNF267, KIF21B, DTWD1, NMUR1, CXCL14, TMEM132B, PTPN2, SHROOM2, FGGY, CCL13, ICAM2, HEATR9, TIFA, KIAA0408, NME5, TEX11, PAQR8, ZPLD1, OAS2, CDNF, ATP1A2, RELB, SEPTIN8, SHB, EPB41L1, KLHL3, GYPC, GCA, CYLD, TCEA3, PFKFB4, B3GNT2, ZWINT, SNTB1, BMAL2, PIM1, PABPC1L, TBX21, PLEKHG1, MNS1, DOC2B, C4orf54, PLEKHA5, OTULINL, CCDC69, SHANK2, SLC2A6, SCN3A, CLIP2, UBE3D, PELI2, FANK1, PSORS1C2, SRF, MEI1, NLE1, IFT172, CLMN, PTH1R, SIPA1L2, TPCN1, ECEL1, AFF3, RGN, CYBRD1, H2AC11, CDH6, HOXA3, ARHGAP19, MLLT6, BRCA1, PDLIM2, ANKS1B, GCK, MGAT4A, HIBADH, SPTLC3, CRISPLD1, TAPBP, SLC22A3, RFC2, RAB29, TLN2, RHBDL2, ABCB1, FGF14, KNDC1, MIIP, H2BC11, SDF2L1, A4GALT, LOXL4, PPTC7, KIF18A, TMC6, CLDN1, PALD1, CDKN1A, DMRTA1, KCNB1, DCHS2, THNSL1, CADM1, CCDC28B
